Paper: PMC4183562
Gene lists read by software from the paper's tables and supplementary files (Rummagene). Names were converted to human gene symbols, whatever the organism studied; row order is not kept.

Column: NIHMS59610-supplement-Supplementary_table_1.xlsx-Supplementary_Table_1-Unnamed_3
Caption: DNA damage sites generated by laser micro-irradiation, a technique commonly used to measure DSB-responses (**Supplementary Table 1**)
Genes (54): USP9X, USP40, USP47, USP45, USP12, USP36, PAN2, USP17L3, USP32, USP11, USP38, USP30, USP48, USP25, USP34, USP22, USP33, USP15, USP51, USP46, USP14, USP10, USP1, USP43, USP50, USPL1, USP21, USP53, USP35, USP19, USP28, USP5, USP7, USP9Y, USP16, USP6, USP42, CYLD, USP3, USP13, ZUP1, USP37, USP44, USP29, USP26, USP20, USP8, USP24, USP54, USP27X, USP31, USP18, USP4, USP39

Column: NIHMS59610-supplement-Supplementary_table_1.xlsx-Supplementary_Table_1-Unnamed_13
Caption: DNA damage sites generated by laser micro-irradiation, a technique commonly used to measure DSB-responses (**Supplementary Table 1**)
Genes (29): OTUD4, PSMD14, PRPF8, VCPIP1, OTUD1, PSMD7, OTUB1, BAP1, COPS5, ZUP1, MPND, UCHL1, BRCC3, UCHL3, OTUD3, OTUB2, COPS6, JOSD2, OTUD5, OTUD6A, EIF3H, STAMBP, EIF3F, MYSM1, OTUD6B, ATXN3, JOSD1, ATXN3L, UCHL5
